Paper: PMC8234184
Gene lists read by software from the paper's tables and supplementary files (Rummagene). Names were converted to human gene symbols, whatever the organism studied; row order is not kept.

Column: materials-14-03374.nxml--Gene
Caption: 2−ΔΔCt values. A list of the primers (IDT, Coralville, IA, USA) is provided in **Table 1**  List of primersTIMP1TIMP2TIMP3MMP1MMP2MMP3CTGFPLAUSERPINE1COL1A1COL3A1FN1GAPDH
Genes (13): CCN2 COL1A1 COL3A1 FN1 GAPDH MMP1 MMP2 MMP3 PLAU SERPINE1 TIMP1 TIMP2 TIMP3
